Paper: PMC11315690
Gene lists read by software from the paper's tables and supplementary files (Rummagene). Names were converted to human gene symbols, whatever the organism studied; row order is not kept.

Column: 41467_2024_51352_MOESM1_ESM.pdf-3-Unnamed_2
Genes (5): AKT1, GAPDH, INSR, IRS1, IRS2
